Paper: PMC1797064
Gene lists read by software from the paper's tables and supplementary files (Rummagene). Names were converted to human gene symbols, whatever the organism studied; row order is not kept.

Column: 439_2006_Article_260.nxml--Gene
Caption: bodyweight and drug interactions which explained 73% of the variance in warfarin dose (Table **4**)  Multiple regression model that explains 73% of the variance in warfarin doseVKORC1CYP2C9AgePROCBodyweightEPHX1InteractionGGCXORM1
Genes (10): PROC, NR1I2, F7, CYP2C9, CYP2C18, F9, PROZ, CYP2C19, GGCX, VKORC1

Column: 439_2006_Article_260.nxml--Predictor
Genes (6): CYP2C9, EPHX1, ORM1, GGCX, PROC, VKORC1
